Source: Rummagene, which extracts columns of genes from supplementary tables. Genes are given as human symbols even where the study used another organism, and not in the table's order.

Genes (10): ACADM, ACADVL, CDKL5, GRIN2A, PDHA1, POLG, SCN1A, SCN8A, SLC22A5, STXBP1
Column: nutrients-17-00979.nxml-Table_1-Category

Paper: PMC11945077
